Paper: PMC5013284
Gene lists read by software from the paper's tables and supplementary files (Rummagene). Names were converted to human gene symbols, whatever the organism studied; row order is not kept.

Column: srep32199.nxml--mRNA
Caption: and cDNA were measured via BIO-RAD spectrophotometry (SmartSpecTM Plus, BIO-RAD, CA, USA). The primers (**Table 1**)  Primer sequences used for real-time-PCR analysisSIRT1TNF-αIL-1βIL-10ICAM-1BAXBcl2GAPDH
Genes (5): GAPDH IL10 SIRT1 ICAM1 BAX
